Paper: PMC3756327
Source: Rummagene, which extracts columns of genes from supplementary tables. Genes are given as human symbols even where the study used another organism, and not in the table's order.

Column: marinedrugs-03-00036.pdf-0-Plaques; marinedrugs-03-00036.nxml--Plaques
Caption: In addition, a subset of the amplified DNA inserts from each sublibrary was sequenced (**Table 1**)  DNA sequencing of PCR products obtained from 40 individual plaques after five rounds of selection with palau’amine immobilised on a PS plate via a cleavable disulfide-containing linkerE1, E3, E6E2E4E5E7E8E9, F1E10E11E12F2F3F4F5F6F7F8F9F10F11F12G1G2G3G4G5G6G7G8G9, G10G11G12H1H2H3H4
Genes (20): MSH5, GPANK1, PRB3, F9, ELSPBP1, WHR1, RLN2, F3, F5, C6orf47, BAG6, CLIC1, F11, F2, F10, F7, ATP5PF, F8, F12, ARHGEF15
